Gene lists read by software from the paper's tables and supplementary files (Rummagene). Names were converted to human gene symbols, whatever the organism studied; row order is not kept.

Genes (5): ITGA3 ITGB4 LAMB3 ITGB1 FN1
Column: pbio.3001378.s009.xlsx-SFIG4G-Unnamed_0
Caption: All relevant data are within the paper and its Supporting Information files (**S1 Data**)  Primary data for Figs 1–4 and S1–S4 Figs.(XLSX)  Click here for additional data file

Genes (416): IL15 TPTE CACNA1A FBLN1 PRDM1 PTPN14 DOK5 PBX4 CACNG2 CAMK2A NRG1 TANC1 CDH8 KRT8 CABLES1 LGR6 LMO1 CWC27 VWC2 AK5 CRY2 EXOC3L4 FIBCD1 TBC1D16 CRYL1 CABP7 EXOC6B PALLD TTC22 SH3D19 CDCA7L SLC1A3 TCF7L2 ARHGEF37 CDIN1 ENOSF1 SEC22B NPAS1 CHLSN ACSS1 ERG PRDM10 PLEKHM2 GATA2 SEMA4D RPS6KA2 DCLK2 C4BPA TMEM108 TTLL5 ARHGEF3 HCN2 CHMP2B KDM1B XYLB TRIM67 SDR9C7 TCTN2 SLC4A4 ANK1 CDKN2B UBE2V1 ANK2 SLC9A2 ZSWIM6 RFC3 GARNL3 STX18 LMOD1 CAMK2D PCSK6 RNF217 PDE4D ARHGEF4 RYBP FARP1 METRNL TMCC2 TRIB3 ADCY5 GAS7 BCAS4 CA10 SPATA7 EPC2 DOCK10 DOCK1 NPR2 ITGA9 UNC5A ADAMTS9 TRPV4 FGFR1 CACNA1I SH2D3C KCTD15 ARHGAP39 INTS9 RABGAP1L POU2F1 KCNN3 INPP5A MYB NTM KIAA0586 ZNF608 RHOU KCNJ6 IPPK SRPK2 CSF3R MYBPHL PGPEP1L TRIT1 PPP2R2C HIF1A JARID2 RORA RNF17 SREBF2 KIAA1671 CCN4 PCDH7 PAPPA2 WNT2B DIXDC1 KDM4B CAMK1D CELSR2 SHANK2 EPB41L1 SHH CREB5 TBPL2 PDE3A HECTD1 PELI1 IRF2 SLC38A2 PRDM2 PLAC8 MAF SLA GSG1L MKX CREB3L1 PTH1R FAM53A KCNMB4 GRM5 GABBR2 CXXC5 ZBTB38 CCBE1 CCDC88C H2BC5 DNM3 QSOX1 RASAL2 KIAA1217 CERT1 FXYD6-FXYD2 EPHB2 CTNND2 ESYT3 SDK1 SNX29 TET3 RAPGEF4 PDZRN3 DGKB TTC39C PTPRS PHACTR3 AKTIP ARHGAP15 PRKCI KLHL29 NKAIN1 OSBPL9 NOD2 NMNAT3 INPP4B RUNX1 TRPM3 JMJD1C TOM1L2 PYGM MYO15B CDH4 RAB7A ADAMTS17 PRKCH GLS CSMD1 TMTC1 DLC1 THRA TNFRSF19 PRR5L RSU1 FBXL17 RAB30 SH3BP2 MNAT1 TLN2 EPHA4 GATA3 SPTBN1 SLC2A9 TMCO4 HIPK2 SPTLC3 TMEM196 PHTF2 ALOXE3 ADAP1 ANO1 CDH23 ARNT2 CDH13 ACBD5 MKNK2 SYNDIG1 MYLK STK40 SLC5A10 TMTC2 BOC RECQL5 MPP7 SVIL MCFD2 ZNF169 RPTOR PGRMC2 INA MAG SMAD6 COBL EGLN3 SLC19A3 FAF1 GTF2IRD1 BBC3 FAIM2 ZFHX3 DOP1B TRIM29 TTYH1 RPAIN ERV3-1 DEFB1 PAPSS2 RIMS2 ADAMTS14 PLAC8L1 RASGRF1 C14orf132 EFEMP1 IQGAP2 SNPH SRP68 GDNF TM6SF1 ANO10 GMEB1 PEPD ALK TTC39A DSTYK FYN BCL2 FREM1 SYNE2 SHISA9 FOXC1 FRMD4B EGFR ETS2 LAMA4 SLC3A2 GRB14 PRKG1 VAPB ROBO1 CYP26B1 EPHX2 VSX2 CREG2 NR4A2 ANKRD17 RIN2 CRMP1 HMOX1 SIK3 PPM1B LHFPL2 BIN2 DIP2C EEIG1 STK24 PRDM5 PKP1 SERGEF GPRIN2 HMCN1 CELF2 MAPT TM9SF4 NPSR1 RASGEF1B NFATC2 MACROD2 NOX5 BAGE ASTN2 CACNA2D3 RNF180 TSC22D2 SLC6A1 MECOM NFE2L1 SLC35F3 MED12L AGPAT4 CD5 ATXN1 NDNF CLSTN2 MYO16 CYRIA WWP2 ZNF827 PKNOX2 STAG1 TTC7B USP30 DYSF ARHGAP12 KAT6B MDGA1 PTK2 NETO1 EMX1 KRT80 SLCO3A1 CAMTA1 KCNH3 GPHN PLEKHA5 INSYN2A SYK AP4S1 GLIS3 SLIT3 RALGAPA2 DST ST7L RAET1E SYNJ2 KIF5C PPP1R36 PTPRM DSC3 EPHA6 NMNAT2 SLC2A5 ZMYND11 DIAPH1 ZNF277 TNR EXD3 RTN1 RAVER2 AHCYL2 GRHL3 UPP2 SLC35D4 SGK1 CCDC91 SH3BGR PAX5 SCML4 ROPN1L SPATS2L STK31 PDS5B FNBP1 DAB2IP FGF12 ULK4 GABRR2 ABI1 TPPP FOXO1 HIVEP3 SNTB1 LRRC20 ZSCAN20 DNMT3B BMAL1 CCL17 GRM4 TMEM135 CD55 BTRC HS6ST1 SLC14A2 ASAP1 SH3BP4 KCNJ18 FOXP1 PPFIA3 FGF1 SLC36A4
Column: pbio.3001378.s009.xlsx-SFIG4H-SFIG4H
Caption: All relevant data are within the paper and its Supporting Information files (**S1 Data**)  Primary data for Figs 1–4 and S1–S4 Figs.(XLSX)  Click here for additional data file

Paper: PMC8452081 (part 3 of 3)
